Gene lists read by software from the paper's tables and supplementary files (Rummagene). Names were converted to human gene symbols, whatever the organism studied; row order is not kept.

Genes (25): APBA1, ARHGAP15, BTN1A1, COL11A1, CYSTM1, DCAF5, DCC, DHODH, DPP4, EXOC4, FOXO3, FOXO6, GRM3, IGSF9B, JMJD1C, MARCHF5, NEGR1, OR8D2, PDE1C, PITPNM2, PLCL2, SEH1L, SHISA9, TET2, TSHZ3
Column: v1.xml-Table_2-Gene_Names

Genes (16): AMIGO3, ATP23, CEP192, CYP2D6, DHRS11, FOXO3, GMPPB, INKA1, MST1, MST1R, NAGA, NPIPB6, NPRL2, RBM6, RNF123, TUFM
Column: v1.xml-Table_3-Gene

Paper: PMC6330082
